Gene lists read by software from the paper's tables and supplementary files (Rummagene). Names were converted to human gene symbols, whatever the organism studied; row order is not kept.

Genes (39): SFN, AHSG, ACTB, TF, GSTP1, EEF1A1, ENO1, CLIC1, ALDOA, LGALS3BP, PKM, TAGLN2, LGALS3, GSN, CALR, APOE, PGK1, TIMP1, TPI1, ANXA5, LDHA, PGAM1, ALB, TKT, NME1, CFL1, PPIA, ARHGDIA, LGALS1, THBS1, PARK7, PRSS1, ENO2, ACTA1, MSN, P4HB, CTSD, FN1, FLNA
Column: cancers-12-00716.nxml--Gene_Symbol
Caption: of proteins is also detected in plasma, as confirmed in the Plasma Proteome database (**Table 3**)  Proteins shared between pancreatic cancer secretome and proteome studiesALBENO1FN1TFLGALS1APOECTSDTPI1GSTP1PARK7PRSS1MSNPGK1ANXA5PPIAPKMEEF1A1THBS1GSNLGALS3TIMP1CFL1FLNALGALS3BPCALRCLIC1TAGLN2LDHANME1TKTSFNALDOAENO2PGAM1ARHGDIAACTBP4HBACTA1AHSG

Paper: PMC7140071
